Paper: PMC11080795
Gene lists read by software from the paper's tables and supplementary files (Rummagene). Names were converted to human gene symbols, whatever the organism studied; row order is not kept.

Column: JEX2-1-e47-s004.docx-2-Symbol
Genes (18): ANKRD12 ASGR2 BHLHE41 BTF3L4 CHD6 CIMAP1B CYB5R4 FGF2 LCA5 MAP1A PER2 RASA4B RIBC1 SIGLEC6 SLC25A2 TET2 ZNF667 ZNF850
